Gene lists read by software from the paper's tables and supplementary files (Rummagene). Names were converted to human gene symbols, whatever the organism studied; row order is not kept.

Genes (11): ZNF644 NANOS2 UGT1A9 STRBP FBXO7 TRAPPC6B PTPN5 KDELR3 SCYL3 SCAF1 GM2A
Column: JEM_20201290_TableS1.xlsx-Sheet1-GSE22997
Caption: al., 2018, or energy deprivation (Yap et al., 2013; signature genes are provided in **Table S1**)  lists neuronal stress signature genes  Click here for additional data file

Genes (98): ASCL1 SNUPN GNAL C1orf174 TCIRG1 SCP2 PRSS2 SERPIND1 UNK STAC3 RBM15B GPR153 CCDC97 PPARG GPRC5A RPS9 ANKRD27 GPATCH4 PGP HOOK2 PLK1 SMIM12 NEDD1 LRRC72 TXNDC17 GK GNB3 CHRND SYT7 SLC25A40 GPR21 RDH14 JRK SIM2 FBXL3 HSF2 DPCD MASP1 DNAJC16 METTL6 RABGAP1 ABHD8 SYTL1 TMT1A GOLGA4 DHRS13 ANK1 FZD4 RNF145 KLHL26 NEGR1 FBXW5 NR1D1 CWC15 CISD2 TST SPESP1 DHDH EXTL2 SMYD5 PPP1R13B RRM2B OR14J1 RBM18 ZNF775 CPNE6 CEBPA PRKACG TTC3 FAT4 UBAC1 B4GALT4 MORC4 AMHR2 SLC22A3 PRMT6 PRMT3 CRISPLD2 NHERF1 COX7B CPOX RB1 MS4A3 ITGA11 USH1C TMEM98 DUSP4 SLC35B3 NEIL2 STK17B CLHC1 RWDD3 SLTM DNAAF11 TRAK2 IQSEC3 GLRB RAI1
Column: JEM_20201290_TableS1.xlsx-Sheet1-GSE22998
Caption: al., 2018, or energy deprivation (Yap et al., 2013; signature genes are provided in **Table S1**)  lists neuronal stress signature genes  Click here for additional data file

Genes (99): GPATCH4 PRMT6 ABTB3 GPR153 EDN3 RBM18 PRMT3 BRK1 IQSEC3 ITIH4 PPP1R14D C1orf198 DRC2 TTC3 SMIM12 TST FZD4 HNRNPK BHLHE23 SYTL1 CPNE6 EFS MS4A3 SLC25A40 ITGA11 APH1B ZCCHC7 SPESP1 STAC3 JRK RNF145 COQ8B BHLHA15 ABTB2 CATSPER2 SHTN1 YIF1B GOLGA4 PTPN12 TUSC2 CLHC1 CEBPA LYN IL5RA PRSS8 ANKRD27 NHERF1 RASGRP3 DNAJC16 ZDHHC6 TCIRG1 TXNDC17 SYT7 STK17B TRAK2 RPL37 TNIP1 FBXL3 OR6C65 PPP1R13B CISD2 RRM2B DDX5 CSF3R AEN POGZ GPR142 PLK1 CNOT2 PRKACG NEDD1 DHDH DKKL1 C5orf22 IMPDH1 SUV39H2 LRRN1 RAB38 ABCD2 ABCC1 CAMTA1 MYL1 CASK CWC15 ANK1 DPP4 EIF2B2 SMYD5 CDPF1 DENND1A ZNF775 SLC12A5 HSF2 FKTN SNRPN ADGRG6 AMHR2 LRRC72 GNB3
Column: JEM_20201290_TableS1.xlsx-Sheet1-GSE22999
Caption: al., 2018, or energy deprivation (Yap et al., 2013; signature genes are provided in **Table S1**)  lists neuronal stress signature genes  Click here for additional data file

Genes (81): ANXA2 OSMR LAMC1 COL18A1 HOMER1 CLCA1 CLU SERTAD1 CDKN1A TGFBI BCOR PELI1 MLF1 NEDD9 KCNJ10 A2M NPTX2 FOSB CD44 NFATC2 DDIT4L ID3 SPP1 CDT1 TM4SF1 BLNK HBEGF TIPARP SPARC MT1X NR4A2 DUSP14 SS18 MBNL2 ANP32E SERPINE1 JAM3 FOS TGFB2 DUSP16 SH3BP2 CCNF FNDC1 MMP14 EGR4 TOP2A VIM PLK2 BAZ1A GCLC PHF13 PFKFB3 CAPSL MGST1 IER5L EDNRB KLF4 BDNF PLAT ID1 ERRFI1 HUNK GADD45B SLC1A3 ATF3 LIPG PVR PER2 INHBA AQP4 LMO2 SNX1 ADAM17 SLC2A3 EGR2 PLA2G7 SPSB1 SPRY1 SLC16A1 STAC ABCA1
Column: JEM_20201290_TableS1.xlsx-Sheet1-Zhang_et_al_2007
Caption: al., 2018, or energy deprivation (Yap et al., 2013; signature genes are provided in **Table S1**)  lists neuronal stress signature genes  Click here for additional data file

Genes (97): IFIH1 PERM1 LY6E RNF213 STAT2 PARP14 GBP4 CD274 TRIM25 HCK UBA7 MX1 CCL7 IFIT3 OASL RSAD2 SOCS1 RTP4 CCL13 ADAMTS6 SP100 UNC45B LYPLA1 PHF11 B2M SAMHD1 FCGR1A STX11 DHX58 TGM2 ZBP1 CXCL10 PARP12 CD69 CCL5 ACOD1 NAMPT EIF2AK2 CCL3 XAF1 NMI SLAMF9 IFIT1B GBP5 SP110 TOR3A ISG15 STAT1 PSMB10 LGALS3BP IRF9 HERC6 ZC3HAV1 OAS2 CH25H TAPBP IFI44 CASP4 OAS1 CCRL2 CLIC5 PNPT1 MNDA CFB IFIT2 PARP9 IFITM3 PSMB8 HELZ2 SLFN11 SAMD9L CCL2 SLFN5 TAP1 CSTA IRF1 GBP6 MLKL PLSCR2 CMPK2 HFE SCT GBP7 RIGI PTTG1 IFNB1 IFNA1 TRIM21 EPSTI1 TASL TRIM22 FCGR3B GBP2 IRGM IFI27L2 TNFSF10 CCL4
Column: JEM_20201290_TableS1.xlsx-Sheet1-GSE122121
Caption: al., 2018, or energy deprivation (Yap et al., 2013; signature genes are provided in **Table S1**)  lists neuronal stress signature genes  Click here for additional data file

Genes (97): PARP14 CXCL16 CCL2 SLC16A3 IPCEF1 SLAMF9 SP110 HDC TRIM25 RSAD2 CPNE4 STAT1 RNF213 SYT10 FHAD1 IFIH1 PROKR2 RIGI HELZ2 OAS2 HFE SP100 TSPAN18 GBP7 ADARB2 AIF1 PIK3AP1 XAF1 CLDN10 GPR84 STAT2 GBP6 TLR1 PHF11 UBA7 MNDA CACNA1E GBP2 NTSR2 SYN3 SYNPR LEPR ACOD1 CPNE6 CYBB CCL5 CD69 SLFN11 MX1 IFIT2 C5AR1 TGM2 SAMD9L PARP9 IFIT3 RTP4 RASSF4 SLFN5 TLR2 CCRL2 IKBKE MET CMPK2 ADAMTS19 TRIM22 PTPRK IFIT1B GBP4 TRAF1 CHIT1 CALB2 FYB1 TOR3A FCGR1A LPCAT2 IFI44 CH25H NLRP3 TAP1 EIF2AK2 LMO7 ICAM1 DHX58 VCAM1 CXCL10 FRMD3 LYPLA1 ADORA2A PLSCR2 RARB IRGM EPSTI1 CD274 TMEM176A STAP1 GFAP OASL
Column: JEM_20201290_TableS1.xlsx-Sheet1-GSE122121_1
Caption: al., 2018, or energy deprivation (Yap et al., 2013; signature genes are provided in **Table S1**)  lists neuronal stress signature genes  Click here for additional data file

Genes (39): NR4A2 LRRFIP1 HMOX1 JUNB NFIL3 EVA1A ISX FOS ZBTB2 MAFF EGR1 HSPA8 NR4A1 IER2 SUCNR1 KLF4 FOSB MECP2 SRXN1 SLC7A11 LONRF3 JUN EGR2 GDF15 G6PC1 TLK2 GADD45G DUSP16 CBX8 GADD45B ARL4D EGR4 SRF SPIN4 RFX4 MDN1 PDE4DIP CGNL1 PDE11A
Column: JEM_20201290_TableS1.xlsx-Sheet1-GSE22087
Caption: al., 2018, or energy deprivation (Yap et al., 2013; signature genes are provided in **Table S1**)  lists neuronal stress signature genes  Click here for additional data file

Genes (99): DIO2 CDK13 SNRNP48 SMG1 SETD7 MRAS HSPA8 SLC2A1 MDFIC SNCA SOCS4 TLK2 GDF15 SLC7A11 CAV2 EGR1 COBLL1 GJA1 B3GNT5 ERN1 SKIL NFE2L2 ANK2 IER2 ATP13A3 PAPPA JUN PMP22 PDLIM5 STK17B PPP6R2 H1-2 EGFR ELL2 STAT3 MAFF SRSF3 PPM1A TNFRSF12A CLCN3 EVA1A KLF4 TNFRSF10D GADD45G GLA TBC1D1 FNBP1 DDIT4L TIMP3 SERPINH1 CLCN5 PDPN CLVS1 ABHD2 GSS PTGR1 DUSP16 NR4A1 SLC19A2 RFX3 CACNA2D1 TRAK1 RPL12 TNPO1 MGST1 SLC1A2 PDE3A IMPACT HOOK3 LAPTM4B BLVRB SRF SOCS7 CNN2 JUNB GADD45B CREBZF RABGAP1L PAWR CDH3 HMOX1 LONRF3 SPAG1 DISP1 PDE4DIP ADGB FOS ZBTB2 PLA2G7 STXBP3 BTG2 HTATSF1 CD44 MS4A4E LRRFIP1 SRXN1 RAB32 CRABP2 DTWD2
Column: JEM_20201290_TableS1.xlsx-Sheet1-GSE22087_1
Caption: al., 2018, or energy deprivation (Yap et al., 2013; signature genes are provided in **Table S1**)  lists neuronal stress signature genes  Click here for additional data file

Genes (98): SLC19A2 ITGA8 HOOK3 RPL12 MED1 HERPUD1 GDF15 SLC2A1 ANK2 PPP6R2 GADD45G SNCA PIERCE1 GADD45B SOCS7 GSTA1 CD68 NMT2 COX7C ABCA5 DDIT4L TRPM7 FOSL1 CERS3 PDE4DIP CLIC5 ZNF185 ABHD2 EIF2AK3 STAT3 SNRNP48 RABGAP1L HSPA8 CNN2 DTWD2 JUN DISP1 BBC3 MYOC SRXN1 LONRF3 SMG1 PAPPA TLK2 GNAS BLVRB DLG2 CACNA2D1 PDLIM5 STOX2 CCNG1 INTU FNBP1 SKIC8 OSBPL6 ADGB RASGEF1B TMCO4 HTATSF1 TNFRSF12A PLXNA4 GREM1 HMOX1 ELK4 TRAK1 GSS FOS PRDM10 PPM1A LRRFIP1 SRSF11 NR4A1 CLASP2 PTGR1 CA3 MAFF EZH1 MECP2 TRPM1 TNFRSF10D CD44 H1-2 SLC7A11 TBC1D1 GSTA3 SRSF7 CRABP2 ARRDC4 CLVS1 SETD7 ABCC5 CLCN3 SRSF3 INTS12 IMPACT DDIT3 TIMP3 RORB
Column: JEM_20201290_TableS1.xlsx-Sheet1-GSE22087_2
Caption: al., 2018, or energy deprivation (Yap et al., 2013; signature genes are provided in **Table S1**)  lists neuronal stress signature genes  Click here for additional data file

Genes (21): SLC66A3 ANXA2 CCL13 THBS2 MMP12 PLAT DBF4 FOS EMP1 ADM CD44 NFE2L2 S100A10 CAMP NR3C1 PTGR1 REG1A CEBPD ANXA3 CSF1 HOXA3
Column: JEM_20201290_TableS1.xlsx-Sheet1-GSE22465
Caption: al., 2018, or energy deprivation (Yap et al., 2013; signature genes are provided in **Table S1**)  lists neuronal stress signature genes  Click here for additional data file

Genes (98): CELSR3 RNASE10 NPW H3C13 RPS27A TNFAIP1 PLK4 FTL SESTD1 ATN1 MYO16 UBR4 H1-0 SLC41A1 NCOA7 PCDHA1 CST3 FBXO42 RCE1 SLC7A5 H2BC21 BBC3 AEN SLC7A6OS H2AC18 ENDOV CHAC1 UBE2A MT3 SLC38A4 H1-4 SH2D4B DDIT4 H2BC3 GTPBP6 ZNF579 BAK1 CACNG3 H1-2 PLEK2 DAZAP1 CDKN1A SALL1 H2AC13 JUND FOXO3 PPP1R16A RPL36AL KMT2D H4C8 ATF5 ATXN2L SAG SART1 TXNL4A IRF2BPL ATF4 CARS1 TRIM68 RPTOR SCAF4 H4C3 ARHGEF2 PRDX1 H4C9 AMER2 CBX4 H3C11 HERPUD1 SLC45A2 APOE IRF2BP2 PSD PHIP MICALL1 IRS2 EGR1 PDP2 GFAP BRD2 TARS3 H2BC9 HRK OSBP SHOX2 ZNF146 ARL14EP H4C13 AKAP8L VGLL2 H1-3 RAB43 ANKRD11 MT4 SF3A2 ZNF563 UPF3A SLC7A11
Column: JEM_20201290_TableS1.xlsx-Sheet1-GSE109177
Caption: al., 2018, or energy deprivation (Yap et al., 2013; signature genes are provided in **Table S1**)  lists neuronal stress signature genes  Click here for additional data file

Genes (50): PHGDH GDF15 CARS1 TIMP3 MYT1 P4HA1 NXF1 THBS2 NUPR1 SNAPIN JDP2 VEGFA CEP43 SLC1A4 PSAT1 TAF15 MTHFD2 PHF10 N4BP2L1 FBXL20 ANKZF1 CEBPB PKN1 NGEF KLF2 HMOX1 SLC6A9 STC2 ALDH1L2 SHMT2 CACNA1G HK2 SLC7A5 ZNF385A SLC7A3 EIF4EBP1 SLC38A2 SLC3A2 ASNS DDIT4 EIF2S2 SLC25A27 AARS1 MTHFD1L VLDLR CHAC1 OVGP1 CYB5R1 ATF4 NARS1
Column: JEM_20201290_TableS1.xlsx-Sheet1-GSE10470
Caption: al., 2018, or energy deprivation (Yap et al., 2013; signature genes are provided in **Table S1**)  lists neuronal stress signature genes  Click here for additional data file

Paper: PMC7938362
